Paper: PMC5295424
Gene lists read by software from the paper's tables and supplementary files (Rummagene). Names were converted to human gene symbols, whatever the organism studied; row order is not kept.

Column: oncotarget-07-58193.nxml--Gene_symbol; oncotarget-07-58193.nxml--Unnamed_0
Caption: Urinary cell-free RNAs were quantified by real-time PCR using a Rotor Gene **6**  Sequence, and amplicon size of genes used in the studyCDC20TOP2AESM1UBE2CCA9
Genes (5): CA9, CDC20, ESM1, TOP2A, UBE2C
